Paper: PMC10342460
Source: Rummagene, which extracts columns of genes from supplementary tables. Genes are given as human symbols even where the study used another organism, and not in the table's order.

Column: jcm-12-04288.pdf-1-Candidate_Gen
Genes (14): BDNF, CLOCK, FTO, GHSR, GIPR, GLP1R, KCNJ11, MC4R, NPY1R, NPY2R, NPY5R, PYY, TCF7L2, WFS1

Column: jcm-12-04288.pdf-5-Gene
Genes (5): CLOCK, GIPR, GLP1R, NPY1R, NPY5R
